Paper: PMC7227337
Source: Rummagene, which extracts columns of genes from supplementary tables. Genes are given as human symbols even where the study used another organism, and not in the table's order.

Column: 41021_2020_Article_157.nxml--Gene
Caption: the fourth common and the second leading cause of cancer-related deaths in the world [**2**]  ECM related genes studied in GC patientsADAMTS1ADAMTS18ADAMTS8ANOS1ASPNBSGCFL1CLDN4CTHRC1CXCR1CXCR2ECM1EGFREMILIN1EMILIN2ETS1FGF7FGFR2FN1FNDC1FOXC2HMMRHPSEICAM1ITGA4LAMC2LGALS1LLGL1LOXLOXL4LTBP2LUMMFAP2MMP1MMP14MMP2MMP24MMP25MMP7MMP9MMRN2MUC2MUC6NODALPCDH8PLOD2POSTNSERPINE1SPARCSPARCL1SPON2TFPI2THBS1TIMP1TIMP3VCAN
Genes (32): ASPN, BSG, LUM, LTBP2, HPSE, SPARC, MUC2, TIMP1, VCAN, CTHRC1, LLGL1, LOXL4, MMP14, LOX, ECM1, MFAP2, PCDH8, POSTN, FN1, MMP1, TFPI2, CFL1, PLOD2, SPARCL1, MMP9, SPON2, MMP2, FNDC1, CLDN4, ITGA4, ANOS1, ETS1

Column: 41021_2020_Article_157.nxml--Official_symbol
Genes (56): BSG, SERPINE1, EGFR, MFAP2, PLOD2, FGFR2, MMP1, LOX, ADAMTS1, HMMR, MMP2, FNDC1, MMP9, FOXC2, TFPI2, CTHRC1, EMILIN1, LOXL4, FN1, LAMC2, VCAN, ITGA4, MMP7, ECM1, MMP24, FGF7, MUC2, EMILIN2, PCDH8, ASPN, ADAMTS18, TIMP3, CXCR2, CFL1, MUC6, SPARCL1, ANOS1, HPSE, LUM, MMP14, LGALS1, LTBP2, SPON2, MMP25, CLDN4, TIMP1, CXCR1, MMRN2, SPARC, ICAM1, POSTN, ETS1, THBS1, LLGL1, NODAL, ADAMTS8
